Paper: PMC7916284
Gene lists read by software from the paper's tables and supplementary files (Rummagene). Names were converted to human gene symbols, whatever the organism studied; row order is not kept.

Column: 12889_2021_Article_10484.nxml--Group
Caption: were on a scale from 1 to 4: 1 to indicate > 5 h; **2**  The combination of ST duration and timingAbove3 hG1G2G3G4G5G6
Genes (5): PRB3 BAG6 C6orf47 CLIC1 GPANK1
